Paper: PMC6305813
Source: Rummagene, which extracts columns of genes from supplementary tables. Genes are given as human symbols even where the study used another organism, and not in the table's order.

Column: IBJ-22-374.nxml--Protein_ID
Caption: value in both models. The top four up- and down-regulated biomarkers are tabulated in **Table 5**  Panel of suggested diagnostic biomarkers for IgA nephropathy based on elastic net, SLDA, and comparison with PLS-DATRFEA1ATALBUAFAMFBLN5YIPF3SAPOSTPGP2CLM9VASNCD44EGFFBN1
Genes (17): ASAH1, CD300LG, CD44, CD59, EGF, FBLN5, FBN1, FN1, GOLM1, GP2, GRN, LAIR1, REG1A, SERPINA1, SULF2, VASN, YIPF3

Column: IBJ-22-374.nxml--SLDA
Genes (5): APOE, AXL, CD320, LEAP2, THRB

Column: IBJ-22-374.nxml--Biomarker
Genes (9): CD300LG, CD44, EGF, FBLN5, FBN1, GP2, SERPINA1, VASN, YIPF3
